Paper: PMC12236071
Gene lists read by software from the paper's tables and supplementary files (Rummagene). Names were converted to human gene symbols, whatever the organism studied; row order is not kept.

Column: cvaf055.nxml-Table_1-Gene
Genes (32): ABTB1, AJM1, ALCAM, ANKRD1, ANKRD6, ANLN, AXL, CALU, CCN1, CCN2, CDH2, CFL2, COL12A1, DPM1, ESM1, GADD45B, GBA2, HOXC8, LSM3, MSMO1, MT-ATP8, PLOD2, POTEE, PRPF4, PSAT1, RFNG, SERPINE1, STC1, TFRC, TGFB2, TMSB15B, ZAR1
